Paper: PMC7414858 (part 14 of 15)
Gene lists read by software from the paper's tables and supplementary files (Rummagene). Names were converted to human gene symbols, whatever the organism studied; row order is not kept.

Column: 41467_2020_17405_MOESM6_ESM.xlsx-Multiscale_BN-Multiscale_Bayesian_Network
Caption: The GCN was comprised of 24,865 genes and 29 modules (Fig. 1b, Supplementary Data **3**)  Supplementary Data 3
Genes (2349): A2M, A2ML1, AACS, AAMDC, AARS1, AARS2, AASS, ABCB1, ABCC2, ABCC9, ABHD11, ABHD12, ABHD14A, ABHD14A-ACY1, ABHD17A, ABL1, ABLIM1, ABLIM3, ACAA2, ACACB, ACAD8, ACAD9, ACADM, ACADS, ACADSB, ACADVL, ACAT1, ACAT2, ACBD7, ACCS, ACER3, ACHE, ACIN1, ACKR5, ACLY, ACO2, ACOT1, ACOT2, ACOT7, ACP1, ACP2, ACP4, ACSL3, ACSL4, ACSL5, ACSM5, ACSS1, ACTB, ACTG1, ACTL6B, ACTN1, ACTN2, ACTN3, ACTR1B, ACVR1B, ADAM33, ADAMTS2, ADAMTS8, ADAMTSL3, ADAR, ADCY1, ADCY10, ADCY4, ADCY5, ADCY6, ADCY7, ADCY9, ADCYAP1, ADCYAP1R1, ADD2, ADD3, ADGRE5, ADGRF5, ADH5, ADI1, ADSS2, AFF1, AFF4, AFMID, AGK, AGL, AGPAT1, AGPAT3, AGPAT5, AHCTF1, AHCYL1, AHNAK, AHNAK2, AHSA1, AK2, AK3, AK5, AK6, AK8, AK9, AKAP19, AKAP7, AKR1C1, AKT1, AKT1S1, AKT2, AKT3, ALAD, ALDH18A1, ALDH1A1, ALDH2, ALDH3B1, ALDH4A1, ALDH6A1, ALDH9A1, ALDOA, ALDOC, ALG1, ALKBH6, ALOX5, ALYREF, AMD1, AMDHD2, AMOT, AMT, AMY2B, ANAPC11, ANGPT1, ANK2, ANK3, ANKFY1, ANKH, ANKRD24, ANKRD36B, ANTXR1, ANXA11, ANXA3, AOC2, AOX1, AP2A1, AP2A2, AP2B1, AP2M1, AP2S1, APAF1, APBA2, APBB1, APC2, APEH, APMAP, APOL2, ARAP3, AREL1, ARF1, ARFGAP3, ARFRP1, ARG2, ARHGAP15, ARHGAP22, ARHGAP26, ARHGAP32, ARHGAP35, ARHGAP42, ARHGAP44, ARHGAP5, ARHGDIA, ARHGDIB, ARHGDIG, ARHGEF1, ARHGEF11, ARHGEF12, ARHGEF2, ARHGEF25, ARHGEF7, ARK2C, ARL6IP4, ARL6IP6, ARMCX4, ARNT2, ARPC1B, ARPC2, ARPC4, ARPC5L, ARRB1, ARRB2, ARSA, ARSK, ARVCF, ASCC1, ASH1L, ASIC2, ASL, ASNS, ASPA, ASPHD2, ASTN1, ASXL1, ASXL2, ATCAY, ATF2, ATF4, ATF6B, ATIC, ATL3, ATM, ATP10D, ATP11C, ATP1A1, ATP1A2, ATP1A3, ATP1B1, ATP1B2, ATP2A1, ATP2A2, ATP2B2, ATP2B3, ATP5MF-PTCD1, ATP5PD, ATP6V0B, ATP6V0D1, ATP6V0E1, ATP6V0E2, ATP6V1B1, ATP9B, ATPSCKMT, AXIN1, AXIN2, AZIN2, B3GALNT2, B3GALT2, B3GLCT, B4GALNT1, B4GALT1, BABAM1, BABAM2, BAD, BAIAP2, BAZ1A, BAZ2B, BBOX1, BBS2, BCAR1, BCAS4, BCAT1, BCAT2, BCHE, BCKDHB, BCL2L1, BCO2, BDH1, BECN1, BEGAIN, BEND5, BEX3, BEX4, BEX5, BHMT, BICRAL, BIRC2, BLOC1S1, BMP2K, BMPR1A, BMPR1B, BMPR2, BNIP2, BNIP3, BOLA3, BORCS8, BPIFB1, BPNT2, BPTF, BRAF, BRCA1, BRD7, BRINP2, BRSK1, BTBD7, BTG1, BTG3, BTK, BTN3A2, BTN3A3, BUD23, C14orf132, C18orf54, C1GALT1C1, C1orf21, C2CD2, C2CD4C, C4A, C4B, C5, C9orf85, CA11, CA4, CA5B, CACNA1E, CACNB1, CAD, CALM1, CALM2, CALY, CAMK1D, CAMK2B, CAMK2D, CAMK4, CAMSAP1, CAPN7, CARD8, CARM1, CARNS1, CASC3, CASK, CASP1, CASP2, CASP3, CAT, CAV1, CBFB, CBL, CBLB, CBR1, CBR3, CBS, CBX5, CCDC117, CCDC121, CCDC18, CCDC184, CCDC50, CCDC51, CCDC6, CCDC7, CCDC88A, CCKBR, CCM2, CCNA2, CCND1, CCNL1, CCR1, CCR10, CCSER1, CD2AP, CD302, CD38, CD4, CD5, CD58, CD59, CDC14A, CDC25B, CDC37, CDC42, CDH2, CDIPT, CDK2AP1, CDK5, CDK5R1, CDKN1A, CDKN1B, CDKN1C, CDKN2A, CDKN2D, CDS1, CEBPA, CEBPG, CEL, CELF2, CEP162, CEP192, CEP85L, CEP95, CEPT1, CERK, CERS1, CERS2, CERS3, CERS4, CERS6, CES2, CES4A, CFAP46, CFAP54, CFAP70, CFL2, CFLAR, CGN, CGREF1, CHD8, CHID1, CHKB, CHLSN, CHMP2A, CHORDC1, CHPT1, CHRNB2, CHST2, CILK1, CKMT1B, CLASP1, CLCC1, CLDN11, CLDN12, CLDN16, CLDN22, CLDN5, CLEC2D, CLEC2L, CLIC4, CLPB, CLSTN1, CLSTN2, CLSTN3, CLTB, CLTC, CMPK1, CMTM4, CMTR1, CNDP1, CNDP2, CNN3, CNOT1, CNOT4, CNOT6, CNOT8, CNPY2, CNTFR, CNTNAP1, COBL, COG4, COL11A2, COL24A1, COL26A1, COL4A6, COL5A1, COL5A2, COLEC11, COMT, COPG2, COPS9, COQ4, COX20, COX4I1, COX5B, COX6A1, COX7A1, COX8A, CPEB1, CPLX2, CPNE3, CPNE6, CPOX, CPQ, CPT1A, CPT1B, CPT1C, CRACDL, CREB1, CREB5, CREBBP, CRH, CRHR1, CRK, CRMP1, CRTC1, CRTC3, CS, CSAD, CSF1R, CSF2RB, CSF3R, CSNK1A1, CSNK1D, CSNK1E, CSNK2B, CSRP1, CSTPP1, CTBS, CTNNA1, CTNNA3, CTNNB1, CTNNBIP1, CTPS1, CTPS2, CTSD, CUEDC2, CUTA, CX3CR1, CXCL12, CXCR2, CXCR4, CXXC4, CXXC5, CYB561, CYB561D1, CYBRD1, CYC1, CYCS, CYFIP2, CYGB, CYLD, CYP27A1, CYP2A6, CYP2D6, CYP2U1, CYP3A4, CYP3A5, CYP3A7, CYP46A1, CYP51A1, CYP7B1, CYTH2, CYTH4, CZIB, DAAM2, DAG1, DAO, DAPK1, DAPK3, DARS1, DAZAP1, DCAF1, DCAF11, DCK, DCN, DCX, DDB1, DDI2, DDO, DDOST, DDT, DDTL, DDX39B, DDX41, DDX60, DDX60L, DFFA, DGAT1, DGKA, DGKB, DGKE, DGKH, DGKI, DGKQ, DGKZ, DHFR2, DHRS1, DHRS4L2, DIABLO, DIAPH1, DIAPH2, DIAPH3, DIMT1, DIPK1B, DLAT, DLD, DLG1, DLG4, DLGAP2, DLX1, DMD, DNA2, DNAAF11, DNAH9, DNAJA1, DNAJB6, DNAJC3, DNAJC5, DNM1, DNMT1, DNMT3A, DOCK1, DOCK2, DOCK3, DOCK7, DOT1L, DPH2, DPH3, DPM2, DPP7, DPYD, DPYSL3, DRAP1, DRC5, DRD1, DRD2, DRP2, DTD1, DUSP19, DUSP22, DUSP4, DUSP6, DVL1, DVL2, DYNLL2, DYSF, EAF1, EARS2, EBNA1BP2, ECHDC1, ECI2, ECM2, EDF1, EDNRB, EEF1A1, EEF1A2, EEF1AKMT1, EEF2, EFCAB13, EFCAB14, EFEMP1, EFNA1, EFNA5, EFNB2, EFNB3, EGFL7, EGFR, EGLN3, EHD3, EHMT1, EHMT2, EIF1AX, EIF1AY, EIF1B, EIF2AK3, EIF2B5, EIF2S1, EIF2S2, EIF2S3, EIF3A, EIF3C, EIF3D, EIF3E, EIF3G, EIF3I, EIF3J, EIF3K, EIF4A1, EIF4A2, EIF4E, EIF4G1, EIF4G2, EIF4G3, EIF4H, EIF5, EIF6, ELAVL1, ELL, ELOVL2, EMCN, EML6, ENAH, ENHO, ENO2, ENOPH1, ENPP2, ENTPD4, ENTPD6, EP300, EPB41L1, EPB41L4B, EPCIP, EPHA7, EPHB3, EPHB4, EPHX2, EPM2A, EPN3, EPRS1, EPS8, EPSTI1, ERBB3, ERBIN, ERCC4, ERLIN2, ERMP1, ERP29, ESCO1, ESR1, ESR2, ETF1, ETFA, ETFB, ETNK1, ETNPPL, EVC2, EWSR1, EXOC3, EXOSC10, EXOSC3, EXOSC4, EZR, F11R, FAAH, FAAP20, FADD, FAM117B, FAM131A, FAM131B, FAM171A1, FAM184A, FAM227A, FAM228B, FAM89A, FARSA, FAS, FASN, FASTKD1, FAT1, FBLL1, FBXO24, FCGR1A, FCGR2A, FCGR3A, FDFT1, FDX2, FER, FERMT2, FGD4, FGD6, FGF2, FGFR2, FGFR3, FGGY, FGR, FH, FIBP, FIS1, FKBP14, FKBP4, FKBP8, FLNA, FLNC, FLT1, FLT4, FMO4, FMR1, FNDC3A, FNDC4, FOS, FOSB, FOXE1, FOXJ1, FOXM1, FOXN3, FOXO1, FOXO3, FRAT2, FUT5, FUT8, FXR1, FXR2, FYN, FZD1, FZD3, FZD4, FZD5, FZR1, G6PC3, GAA, GAB1, GAB2, GABBR1, GABBR2, GABRG1, GAD1, GAD2, GADD45A, GADD45B, GAL3ST1, GALC, GALNS, GALNT1, GALNT11, GALNT4, GALNT9, GAMT, GAN, GANC, GAP43, GAPDH, GAS2L3, GAS7, GASK1B, GATAD2B, GATC, GATD3, GBA1, GBA2, GCDH, GCLC, GCNT4, GCSH, GDA, GDI1, GFAP, GFOD1, GFOD2, GGCT, GGT1, GHR, GJA1, GJD2, GK, GLI2, GLI3, GLO1, GLS, GLUD1, GLUL, GLYCTK, GMNN, GMPPB, GMPS, GNA11, GNA12, GNA13, GNAI1, GNAI2, GNAI3, GNAO1, GNAQ, GNAS, GNAZ, GNB1, GNB2, GNB3, GNG10, GNG11, GNG12, GNG2, GNG3, GNG7, GNPDA1, GNPDA2, GNPTG, GOLGA8A, GOLGA8M, GOLIM4, GOLPH3L, GOLT1A, GOT2, GPAA1, GPAM, GPAT4, GPCPD1, GPD1L, GPHN, GPI, GPR153, GPR162, GPR61, GPSM2, GPT2, GPX4, GPX8, GRAMD1B, GRAMD1C, GRAMD2B, GRB2, GRIA1, GRIA2, GRIN1, GRIN2A, GRIN3A, GRIPAP1, GRK2, GRM1, GRM5, GRN, GSDMD, GSK3B, GSPT1, GSPT2, GSS, GSTA4, GSTM2, GSTM3, GSTM5, GSTO1, GSTP1, GSTT2B, GSTZ1, GTF2A1L, GTF2F1, GTF3C4, GUCY1A1, GUCY1A2, GUCY1B1, GUCY2D, GUK1, GXYLT1, GYG1, GYS1, H2AZ2, H6PD, HAAO, HABP4, HACD2, HACD3, HACD4, HADHA, HAGH, HAGHL, HARS1, HAUS4, HAUS7, HCK, HCLS1, HEATR5A, HEBP2, HECA, HECTD2, HECW1, HELQ, HEPH, HES4, HEXA, HEXB, HHIP, HIBCH, HIF1A, HIGD1B, HIPK1, HIVEP2, HK1, HK3, HLA-DOA, HMBOX1, HMCES, HMGCLL1, HMGCR, HMGCS1, HNRNPA1, HNRNPUL2, HOMER1, HPCA, HPRT1, HPSE2, HRAS, HS6ST1, HS6ST3, HSD11B1L, HSD11B2, HSD17B12, HSD17B7, HSD17B8, HSD3B1, HSD3B2, HSDL2, HSP90AA1, HSP90AB1, HSPA4, HSPB2, HSPB3, HSPH1, HYAL2, ICA1, ICAM1, ICAM3, ICAM5, ID4, IDH2, IDH3A, IDH3B, IDH3G, IDS, IFI16, IFI44, IFI44L, IFNAR1, IFNAR2, IFT27, IFT70A, IFT81, IGF1, IGF1R, IGF2, IGFBP5, IGSF8, IK, IKBKB, IL10RA, IL13RA1, IL15RA, IL17RD, IL18R1, IL18RAP, IL4R, IL6R, IL6ST, ILRUN, IMP3, IMPA1, INO80D, INO80E, INPP4A, INPP5D, INPP5E, INPP5J, INPPL1, INSRR, INTS10, INTS7, IP6K1, IP6K2, IP6K3, IPMK, IPO9, IQCK, IQCN, IQGAP1, IQGAP2, IQGAP3, IRAK3, IRF3, IRF7, IRF9, IRS1, IRS4, ITGA2, ITGA2B, ITGA5, ITGA6, ITGA9, ITGAL, ITGB1, ITGB3, ITGB4, ITGB5, ITGB8, ITK, ITPA, ITPK1, ITPKB, ITPKC, ITPR2, ITPR3, ITPRID2, ITSN1, IVD, JAK3, JAKMIP1, JAM3, JMJD4, JMJD7-PLA2G4B, JSRP1, KALRN, KAT2B, KAT6A, KAT8, KATNA1, KCNA2, KCNA6, KCNB1, KCNF1, KCNH1, KCNJ10, KCNJ2, KCNJ9, KCNK2, KCNMA1, KCNN2, KCNQ3, KCNS1, KCTD1, KCTD17, KCTD21, KDR, KDSR, KIAA1958, KIF17, KIF1B, KIF2A, KIF3A, KIF3C, KIF7, KIT, KLF3, KLF4, KLF7, KLHDC9, KLHL15, KMT2A, KMT2C, KMT2D, KMT2E, KMT5C, KRAS, KRIT1, L1CAM, LAMA5, LAMB1, LAMB2, LAMC1, LAMTOR4, LAP3, LARP4B, LATS1, LATS2, LCAT, LCOR, LDHB, LEMD2, LEPR, LEPROT, LGMN, LIFR, LIMK1, LIMK2, LIMS1, LIN7B, LIX1, LOC730098, LPAR4, LPCAT2, LPL, LPXN, LRAT, LRCH3, LRP2, LRP5, LRP6, LRPAP1, LRRC58, LRRC69, LRRC8A, LRRCC1, LRRIQ1, LRTM2, LSM4, LSS, LTA4H, LURAP1, LUZP1, LY6E, LY6H, LY96, LYPLA1, MAD1L1, MADD, MAF, MAGED1, MAGED2, MAGEE1, MAGI1, MAGT1, MALT1, MAN1A1, MAN1A2, MAN1B1, MAN2A2, MAP1LC3A, MAP2K1, MAP2K2, MAP2K4, MAP3K1, MAP3K11, MAP3K2, MAP3K20, MAP3K3, MAP3K5, MAP3K7, MAP3K9, MAPK1, MAPK10, MAPK11, MAPK12, MAPK1IP1L, MAPK3, MAPK8, MAPK8IP1, MAPK8IP2, MAPK8IP3, MAPK9, MAPRE1, MAPRE2, MAPRE3, MARCHF7, MARF1, MARK3, MARVELD3, MASP1, MASP2, MAT2B, MATCAP1, MATK, MAVS, MAZ, MBD2, MBD5, MBOAT2, MCC, MCCC1, MCEE, MCMBP, MCRS1, MCUB, MDFIC, MDH1, MDH2, MDM2, ME2, ME3, MED13, MED13L, MED27, MED8, MEF2D, MEGF10, MEGF9, MET, METTL4, MFN1, MFN2, MFSD11, MGAM, MGAT1, MGAT2, MGAT3, MGAT4A, MGAT5B, MGLL, MGST1, MGST3, MICOS13, MID1, MIF, MITF, MLF2, MLIP, MLLT3, MMAA, MMGT1, MMP14, MMP9, MMS22L, MMUT, MOB1B, MOCS1, MOCS2, MOGS, MON1A, MORN4, MPDZ, MRAS, MRPL28, MRPL30, MRPL41, MRPL55, MRPL9, MRPS18A, MRPS6, MRTO4, MSANTD1, MSH3, MSI2, MSL1, MSL2, MSMO1, MSN, MSRB3, MT3, MTA3, MTAP, MTHFD1L, MTHFD2, MTM1, MTMR12, MTMR2, MTMR3, MTMR4, MTMR6, MTMR7, MTOR, MTR, MUC5B, MXI1, MYADML2, MYBPC1, MYD88, MYG1, MYH10, MYH11, MYH14, MYH7B, MYH9, MYL12A, MYL12B, MYL5, MYL6, MYL6B, MYL9, MYO18B, MYO6, MYT1L, MZT2B, N4BP2, NAA15, NAB1, NADK, NADK2, NADSYN1, NAE1, NAGA, NAPA, NARS1, NAT14, NAT16, NAT9, NAXE, NBEAL1, NCAPD3, NCBP1, NCBP2, NCDN, NCK1, NCOA1, NCOA3, NCOR1, NCR3LG1, NDNF, NDRG2, NDRG4, NDUFA1, NDUFA11, NDUFA13, NDUFA2, NDUFA6, NDUFA7, NDUFAF7, NDUFB7, NDUFB8, NDUFS6, NDUFV1, NEBL, NECTIN1, NECTIN2, NEDD1, NEDD4, NEDD8, NEDD8-MDP1, NEFH, NEMF, NFAT5, NFATC1, NFATC2IP, NFATC4, NFIA, NFKB2, NFKBIA, NFKBIB, NGEF, NGFR, NIN, NIPAL2, NIT2, NLRP1, NLRP3, NMD3, NME1, NME1-NME2, NME2, NME4, NME7, NMNAT1, NMNAT2, NMT1, NOL8, NOS1AP, NOS2, NOS3, NOSTRIN, NOXA1, NPAS3, NPHP3, NPIPB5, NPL, NPM2, NPNT, NPR2, NPTX2, NPY1R, NQO2, NR1D2, NR1H2, NR2C2, NR2F6, NR6A1, NRIP2, NRN1, NRSN1, NRSN2, NSUN3, NT5C, NT5C1B, NT5C3A, NT5C3B, NT5E, NTN3, NTRK2, NUCB1, NUCLEOLIN, NUDT12, NUDT6, NUP107, NUP133, NUP153, NUP214, NUP88, NUP98, NXF1, OAS1, OAS2, OAT, OAZ1, OCA2, ODC1, ODR4, OFD1, OGDHL, OGT, OLFM1, OLFML1, OR2AK2, OR2L13, OR2L2, OR3A2, ORC2, OSBPL11, OSMR, OTUD4, OXCT1, P2RX6, P2RY1, P4HA1, P4HA2, P4HTM, PA2G4, PABPC1, PABPC4L, PADI2, PAFAH1B1, PAFAH1B2, PAFAH1B3, PAFAH2, PAIP1, PAK1, PAK2, PAK3, PAK4, PAK5, PALLD, PALS1, PANK2, PANK4, PAPOLA, PAPOLG, PAQR3, PAQR8, PARD3, PARP14, PARVG, PAWR, PBX1, PC, PCBP2, PCCA, PCCB, PCDH10, PCDH7, PCDH8, PCF11, PCNX2, PCSK1, PCSK2, PCYT1A, PCYT2, PDE1B, PDE1C, PDE4A, PDE4B, PDE4C, PDE4D, PDE6B, PDE7B, PDE8A, PDE8B, PDGFRB, PDHA1, PDHB, PDHX, PDK4, PDLIM5, PDS5A, PDXP, PDZD9, PEBP1, PELI3, PEX11G, PFAS, PFDN6, PFKFB3, PFKL, PFKM, PFKP, PFN1, PFN2, PGA5, PGAM1, PGAP3, PGK1, PGM2, PGM2L1, PGM3, PGP, PGS1, PHAF1, PHAX, PHB2, PHF24, PHGDH, PHKA2, PHKB, PHKG1, PHKG2, PHYHIP, PI4K2A, PI4KA, PI4KB, PIGA, PIGN, PIGQ, PIH1D1, PIK3C2A, PIK3C2B, PIK3C3, PIK3CA, PIK3CB, PIK3CG, PIK3R1, PIK3R2, PIK3R3, PIK3R5, PIKFYVE, PIN1, PIP4K2A, PIP4K2C, PIP4P2, PIP5K1C, PIPOX, PISD, PKM, PKN2, PLA2G12A, PLA2G15, PLA2G4B, PLA2G6, PLAAT3, PLCB1, PLCB3, PLCB4, PLCD3, PLCE1, PLCG1, PLCG2, PLCH2, PLD1, PLD2, PLD3, PLD4, PLEKHF2, PLK1, PLN, PLOD1, PLOD2, PLOD3, PLPP2, PLPP3, PLXNA1, PLXNA2, PLXNA3, PLXNA4, PLXNB1, PLXNB2, PLXNB3, PMM2, PNKD, PNMA3, PNMA5, PNMA6A, PNP, PNPLA2, PNPLA4, PNPLA6, PNPLA7, PNPT1, PODXL2, POFUT3, POGLUT3, POLD1, POLDIP2, POLE3, POLG, POLR1A, POLR1E, POLR1F, POLR2A, POLR2B, POLR2E, POLR2F, POLR2I, POLR2K, POLR3A, POLR3B, POLR3F, POLR3G, POLR3H, POMGNT2, POMT1, POMT2, POP7, POU3F2, PPARA, PPAT, PPEF1, PPID, PPIP5K1, PPIP5K2, PPP1CB, PPP1CC, PPP1R12A, PPP1R12C, PPP1R1B, PPP1R1C, PPP1R3B, PPP1R3E, PPP1R3F, PPP2CA, PPP2R1A, PPP2R1B, PPP2R2A, PPP2R2B, PPP2R2C, PPP2R2D, PPP2R5A, PPP2R5E, PPP3CB, PPP3R1, PPT2, PRDM1, PRDM2, PRDM6, PRDX2, PRDX5, PRELID1, PRELP, PREX1, PREX2, PRICKLE1, PRICKLE2, PRKAA1, PRKAA2, PRKAB1, PRKAB2, PRKACA, PRKACB, PRKAG1, PRKAR1B, PRKCB, PRKCE, PRKCQ, PRKCZ, PRKD3, PRKG1, PRKRIP1, PRMT1, PRMT2, PRMT8, PRPF6, PRPS1, PRR5, PRSS55, PRTG, PRXL2B, PSAP, PSG11, PSG6, PSMA3, PSMA7, PSMB1, PSMC3, PSMC5, PSMD11, PSMD3, PSMD4, PSMD8, PSME3, PSME3IP1, PSPH, PTAFR, PTBP3, PTCD1, PTCH1, PTCH2, PTDSS2, PTEN, PTGES2, PTGES3, PTGES3L-AARSD1, PTGS1, PTK2, PTK2B, PTPA, PTPN11, PTPN21, PTPN5, PTPN7, PTPRB, PTPRN, PTPRZ1, PTS, PURA, PVR, PXN, PYCR2, PYCR3, PYGB, PYGL, PYGM, PYGO1, PYM1, QARS1, QDPR, QSER1, QSOX1, QSOX2, RAB15, RAB21, RAB31, RAB37, RAB3A, RABEPK, RAC1, RACK1, RAD50, RALGDS, RAN, RANBP2, RANGAP1, RAP1A, RAP1B, RAPGEF1, RAPGEF2, RAPGEF3, RAPGEF5, RARRES2, RARS1, RARS2, RASA2, RASD1, RASGEF1A, RASGRF1, RASGRF2, RASGRP2, RASGRP4, RASSF3, RASSF8, RB1CC1, RBBP8, RBL2, RBM10, RBM12B, RC3H1, RDH11, RELA, RELL2, RELN, RESF1, REST, RET, RETSAT, REV3L, RFTN2, RFX5, RFXAP, RGL2, RGMB, RGPD2, RGPD4, RGPD5, RGPD8, RGS2, RHBDD2, RHBDL1, RHOA, RHOBTB3, RICTOR, RIDA, RIIAD1, RIMOC1, RIMS1, RIMS2, RIMS3, RITA1, RMND5A, RNF103, RNF112, RNF114, RNF130, RNF152, RNF169, RNF181, RNF187, RNF215, RNF31, RNPS1, ROBO2, ROCK1, ROCK2, ROMO1, ROS1, RPE, RPH3A, RPRD2, RPS6KA1, RPS6KA3, RPS6KA6, RPS6KB1, RPS6KB2, RPTOR, RRM1, RRM2B, RTL1, RTL8C, RTL9, RTP1, RUNX1, RUNX1T1, RUSF1, RXRB, S100B, SAMD14, SAMD9, SAMD9L, SAP18, SAR1A, SARDH, SARS1, SAT1, SATB2, SBF2, SC5D, SCAF11, SCFD2, SCG2, SCGN, SCLT1, SCN1B, SCN3B, SCP2, SCRN1, SCRN2, SDCCAG8, SDHA, SDHAF1, SDHD, SDSL, SEC23A, SEC24A, SEC24B, SEC24C, SEC24D, SEC31A, SEC31B, SELENOI, SEMA4F, SENP6, SEPTIN2, SEPTIN3, SESN1, SESN3, SETD1A, SETD3, SETD6, SETDB2, SEZ6L, SEZ6L2, SF3B3, SFMBT2, SFT2D2, SGK1, SGK2, SGK3, SGMS2, SGPP1, SH2B1, SH2D5, SH3BP1, SH3BP2, SH3BP5L, SH3GLB1, SHANK1, SHANK2, SHC1, SHC2, SHC3, SHC4, SHD, SHF, SHH, SHISA9, SHMT2, SHOC2, SHROOM1, SHROOM2, SHROOM4, SIPA1, SIPA1L1, SIRAL1, SIRT1, SIRT5, SKA2, SLC12A5, SLC16A9, SLC18B1, SLC1A3, SLC1A6, SLC22A9, SLC25A11, SLC25A16, SLC25A20, SLC25A26, SLC25A3, SLC25A45, SLC2A12, SLC30A7, SLC32A1, SLC33A2, SLC35E4, SLC35F5, SLC35G2, SLC35H1, SLC39A12, SLC39A3, SLC40A1, SLC41A1, SLC4A4, SLC52A1, SLC5A2, SLC66A2, SLC6A17, SLC7A11, SLC9A1, SLC9A9, SLCO3A1, SLITRK1, SMAD2, SMAD4, SMAD5, SMAD6, SMAP2, SMC5, SMG1, SMG5, SMG6, SMG7, SMIM10L2A, SMIM10L2B, SMIM18, SMNDC1, SMO, SMOX, SMPD3, SMPD4, SNAP23, SNAP47, SNCB, SNRNP25, SNRNP48, SNX15, SNX17, SNX18, SNX27, SOAT1, SOCS3, SOCS4, SORCS1, SORT1, SOS1, SOS2, SOWAHB, SOX2, SOX6, SP1, SPAG16, SPARCL1, SPATA6, SPCS1, SPEN, SPG11, SPHK2, SPI1, SPOCK1, SPON2, SPPL2A, SPR, SPTAN1, SPTLC2, SPTLC3, SPX, SQSTM1, SRC, SRGAP3, SRPRA, SRRM4, SRSF1, SRSF10, SRSF2, SRSF6, SRSF7, SSH1, SSH2, SSH3, SST, SSX2IP, ST3GAL2, ST3GAL3, ST3GAL5, ST6GALNAC3, ST6GALNAC6, ST8SIA4, ST8SIA6, STAG1, STAT1, STAT3, STAT4, STAT5A, STAT5B, STAT6, STING1, STIP1, STK17B, STK3, STK33, STMN4, STOML1, STOX1, STX1A, STX1B, STX3, STXBP1, SUCLA2, SUCLG1, SUCLG2, SUFU, SUGT1, SULT1C4, SUMO1, SUPT20H, SUPT3H, SUV39H2, SWAP70, SYCP3, SYK, SYN1, SYNE2, SYNJ1, SYNJ2, SYT12, SYT5, TAB1, TAC1, TAFAZZIN, TAMALIN, TANC2, TANK, TAS2R5, TASOR2, TASP1, TBC1D31, TBK1, TBL1XR1, TBX3, TBXAS1, TCF7L2, TCP11L1, TDO2, TEAD1, TEAD2, TEK, TELO2, TENM2, TENT4B, TET2, TEX9, TGFB1, TGFB2, TGFBR1, TGFBR2, TGFBR3, TGFBR3L, TGOLN2, THAP2, THBS1, THOC1, THOC2, THOC5, THOC7, THRB, THTPA, THY1, TIMM13, TIMP2, TJP1, TJP2, TJP3, TKT, TLN1, TLN2, TLR4, TLR7, TLR9, TMA7, TMED10, TMEM100, TMEM123, TMEM130, TMEM132D, TMEM141, TMEM151A, TMEM170A, TMEM191C, TMEM209, TMEM222, TMEM25, TMEM268, TMEM45A, TMEM47, TMEM59L, TMEM64, TMEM86B, TMEM9, TMF1, TMOD3, TMSB10, TMSB4X, TMSB4Y, TMT1A, TNFRSF10A, TNFRSF10B, TNFRSF10D, TNFRSF14, TNFRSF1A, TNFSF10, TNRC6B, TOB2, TOMM40, TOP1, TOPBP1, TP53INP1, TPI1, TPM2, TPM4, TPP1, TRAF2, TRAF3, TRAF6, TRAIP, TRAK2, TRAP1, TRAPPC2L, TRAPPC4, TRAPPC5, TRDN, TRIM34, TRIM45, TRIM6-TRIM34, TRIM69, TRIP4, TRMT112, TRMT13, TRPC1, TRPS1, TRUB2, TSC1, TSC2, TSHZ3, TSPAN12, TSPAN7, TSR2, TUBA1A, TUBA1B, TUBA1C, TUBA4A, TUBA8, TUBB, TUBB2A, TUBB2B, TUBB3, TUBB4A, TUBB6, TUBGCP4, TUG1, TUT4, TWF2, TXN, TXNL4A, TYK2, TYMP, TYMS, TYRO3, TYW3, TYW5, U2SURP, UBE2I, UBE2R2, UBE2V1, UBE2Z, UBN1, UBN2, UBQLN2, UBQLN4, UBXN2A, UBXN6, UCK2, UCKL1, UGCG, UGGT1, UGP2, UGT8, UNC119B, UNC13A, UNC5A, UNC5B, UNC5C, UNC5D, UNC79, UNC80, UPB1, UPF1, UPF2, UQCR10, UQCR11, URGCP, USF1, USP22, USP3, USP43, USP5, USP53, UTP18, UTRN, VASP, VAV1, VAV2, VCAN, VCL, VEGFA, VGF, VMA12, VPS13D, VPS16, VPS18, VPS39, VPS4A, VWA5B2, VWA8, WAC, WASF1, WASF3, WASL, WBP11, WBP1L, WDFY3, WDR11, WDR37, WDR49, WDR62, WDR74, WDR88, WFIKKN1, WIPF3, WIPI2, WNT10B, WNT2, WRAP53, WWC2, WWP1, WWTR1, XBP1, XIAP, XPO1, XPOT, YAP1, YBX3, YES1, YJEFN3, YWHAB, YWHAE, YWHAG, YWHAH, YWHAQ, YWHAZ, YY1, ZAP70, ZBED6, ZBTB22, ZBTB38, ZBTB47, ZC3H11A, ZC3H12B, ZC3H12C, ZC4H2, ZCCHC14, ZCCHC7, ZDHHC22, ZDHHC23, ZFAND4, ZFC3H1, ZFP3, ZFP36L1, ZFPM2, ZFTA, ZFX, ZFYVE16, ZFYVE9, ZHX1, ZIM2, ZMYM4, ZMYM5, ZNF28, ZNF385B, ZNF398, ZNF471, ZNF48, ZNF490, ZNF507, ZNF518B, ZNF551, ZNF561, ZNF572, ZNF586, ZNF622, ZNF701, ZNF706, ZNF710, ZNF81, ZNF816, ZNF816-ZNF321P, ZNF846, ZNF853, ZSCAN30, ZYX

Column: 41467_2020_17405_MOESM6_ESM.xlsx-KDA_Gene_BN_ordered-Unnamed_1
Caption: The GCN was comprised of 24,865 genes and 29 modules (Fig. 1b, Supplementary Data **3**)  Supplementary Data 3
Genes (317): ACAA2, ACACB, ACBD7, ACSL3, ACTL6B, ADCY9, ADD3, ADH5, AFF4, AHCTF1, AHNAK, ALOX5, ANK2, AP2A2, APBA2, ARF1, ARFRP1, ARG2, ARHGAP35, ARHGAP44, ARHGDIA, ARHGEF1, ARHGEF11, ASL, ASXL2, ATCAY, ATL3, ATP1A1, ATP1A3, ATP2B2, ATP5MF-PTCD1, ATP6V0E2, ATPSCKMT, BAIAP2, BEGAIN, BEX3, BEX4, BMPR1B, BNIP2, BRSK1, BTG3, C1orf122, CACNB1, CALM2, CARD8, CBX5, CCDC7, CCDC88A, CCR10, CDK2AP1, CERS2, CERS6, CGREF1, CHORDC1, CHRNB2, CLSTN1, CLSTN3, CLTC, CMPK1, COPG2, COQ4, CPNE3, CPOX, CRMP1, CYBRD1, CYFIP2, DGKE, DGKQ, DGKZ, DNAJA1, DNM1, DOC2A, DOCK2, DOCK3, DVL1, EBNA1BP2, EHD3, EHMT2, EIF1AX, EIF2S1, EIF4A2, ENPP2, EP300, EPB41L1, EPCIP, ERBB3, ESCO1, FAM131B, FCGR1A, FCGR2A, FCGR3A, FERMT2, FIBP, FMR1, FNDC3A, FOXN3, FOXO1, FXR1, GABBR2, GADD45B, GALNT1, GATAD2B, GDI1, GLO1, GLYCTK, GMPS, GNA11, GPI, GPR162, GPSM2, GRAMD1B, GRIPAP1, GRK2, GSPT1, GUCY1B1, HCK, HEATR5A, HECW1, HIBCH, HNRNPUL2, HSD11B1L, ICAM5, IMPA1, IMPDH1, INPP5D, INPPL1, IQGAP1, ITGB1, ITGB8, JAK3, JMJD7-PLA2G4B, KAT2B, KCNA6, KCNB1, KCNF1, KCNJ10, KCNN2, KIAA1958, KIF1B, KIF3A, KIF3C, KMT2D, LAMA5, LAMB2, LIMK2, LIMS1, LIX1, LPCAT2, LRTM2, MADD, MAP1LC3A, MAP2K4, MAP3K11, MAPK12, MAPK8IP3, MAPK9, MAPRE3, MARF1, MAT2B, MATCAP1, MDH1, MED13, MEF2D, MLIP, MRPS6, MSANTD4, MTMR6, MTR, MYL12A, NAA15, NAPA, NARS1, NDUFA13, NDUFA2, NDUFV1, NEDD1, NEDD4, NEDD8-MDP1, NFATC4, NME1, NME1-NME2, NMNAT2, NMT1, NOXA1, NPNT, NRN1, OSMR, OXCT1, P4HTM, PAFAH1B1, PAK1, PAPOLA, PAQR3, PAQR8, PBX1, PDE1B, PDE1C, PDGFRB, PDHA1, PDHX, PDLIM5, PDS5A, PEBP1, PELI3, PI4KA, PIK3C3, PIK3CB, PIK3R2, PIP4K2A, PIP5K1C, PKN2, PLCB1, PLCB3, PLCE1, PLXNA2, PLXNA4, PLXNB2, PLXNB3, POLG, PPIP5K2, PPP1CB, PPP2R1A, PPP2R5E, PPP3CB, PPP3R1, PREX1, PREX2, PRKAA2, PRKACB, PRKAR1B, PRMT8, PSMC5, PTPRN, PTS, RAPGEF3, RARS1, RASD1, RELA, REST, RFTN2, RGS2, RHOA, RIDA, RIMS1, RNPS1, RPTOR, RRM1, SCAMP5, SCP2, SEC23A, SENP6, SEPTIN2, SETD3, SEZ6L2, SGK2, SGMS2, SHOC2, SHROOM2, SLC12A5, SLC1A6, SLC25A3, SLC35F5, SLC6A17, SLC7A11, SMAD4, SMAD5, SMIM10L2A, SMIM10L2B, SOCS3, SOS1, SPAG16, SPTLC3, SRC, SRGAP3, ST3GAL2, STAT3, STX1A, STX1B, STXBP1, SYNJ1, SYT12, SYT5, TBL1XR1, TCP11L1, TEAD1, THY1, TJP1, TLN1, TLN2, TMEM123, TMEM25, TNFRSF10B, TNFRSF1A, TOP1, TPI1, TRAF3, TRMT112, TRPS1, TSC2, TXN, TYK2, TYMS, UGT8, UNC5A, UQCR11, USP5, VCL, VGF, VPS16, WDR37, WWTR1, XPO1, YBX3, YWHAB, YWHAZ, ZBED6, ZC3H11A

Column: 41467_2020_17405_MOESM6_ESM.xlsx-KDA_Multiscale_BN_ordered-Unnamed_1
Caption: The GCN was comprised of 24,865 genes and 29 modules (Fig. 1b, Supplementary Data **3**)  Supplementary Data 3
Genes (306): ACAA2, ACACB, ACP1, ACTL6B, ADAMTSL3, ADCY9, ADD3, ADH5, AFF4, AHCTF1, AHNAK, AKT1, ALOX5, AP2A2, APBA2, ARF1, ARFRP1, ARHGAP44, ARHGDIA, ARHGEF11, ATCAY, ATL3, ATP1A1, ATP1A3, ATP2B2, ATP6V0E2, ATPSCKMT, B4GALNT1, BEGAIN, BEX3, BEX4, BMPR1B, BMPR2, BNIP2, BRSK1, BTBD7, CACNB1, CALM2, CAMK2B, CBX5, CDC42, CDK2AP1, CERS2, CERS4, CES2, CGREF1, CHORDC1, CHRNB2, CLSTN1, CLSTN3, CLTC, CMTM4, COPG2, CPNE3, CPOX, CPT1C, CREB5, CTSD, CYBRD1, CYCS, CYFIP2, DAZAP1, DGKE, DGKQ, DLAT, DNM1, DOCK2, DOCK3, DVL1, DVL2, EBNA1BP2, EHD3, EIF1AX, EIF2S1, EIF4A2, EIF4E, EIF5, ENPP2, EPB41L1, EPCIP, ERBB3, ESCO1, FAAP20, FAM131B, FCGR1A, FCGR2A, FCGR3A, FIBP, FMR1, FNDC3A, FOXN3, FXR1, GAB1, GABBR2, GADD45A, GADD45B, GASK1B, GATAD2B, GDI1, GLYCTK, GMPPB, GPI, GRAMD1B, GRK2, GSPT1, GUCY1B1, HCK, HCLS1, HEATR5A, HECW1, HHIP, HIBCH, HNRNPUL2, HSD11B1L, HSPA4, HSPH1, ICA1, IDH3B, IGF1R, IGFBP5, IMPA1, INPPL1, IP6K1, IQGAP1, ITGB8, JAK3, JMJD7-PLA2G4B, KAT2B, KCNA2, KCNA6, KCNB1, KCNN2, KIF1B, KIF3A, KMT2D, LAMA5, LAMB2, LAP3, LEMD2, LIMK2, LIMS1, LPCAT2, LRP6, LUZP1, MADD, MAP3K7, MAPK12, MAPK8IP3, MAPK9, MAPRE3, MARF1, MAT2B, MAVS, MDH1, MED13, MEF2D, METTL4, MLIP, MRPS6, MTA3, MTHFD2, MTMR6, MTR, MYL12A, MYO6, NAA15, NADSYN1, NARS1, NDRG4, NDUFA13, NDUFA2, NDUFV1, NEDD4, NEDD8-MDP1, NFATC4, NME1, NME1-NME2, NOXA1, NPNT, NRN1, OAT, OSMR, OXCT1, P4HTM, PAFAH1B1, PAK1, PAPOLA, PDE1B, PDE1C, PDGFRB, PDHX, PDLIM5, PELI3, PI4KA, PIGN, PIK3C3, PIK3CA, PIP4K2A, PIP5K1C, PKN2, PLCB1, PLCB3, PLCE1, PLD3, PLXNA1, PLXNA4, PLXNB1, PLXNB2, PLXNB3, PNP, POLD1, POLR2B, POMGNT2, PPIP5K2, PPP1CB, PPP2R5E, PPP3CB, PPP3R1, PREX1, PRICKLE1, PRKAA2, PRKACB, PSMC5, PTDSS2, PTGES2, PTPRN, PTS, RAPGEF3, RARS1, RELA, REST, RFTN2, RHOA, RRM1, SCP2, SEC23A, SENP6, SEPTIN2, SEZ6L2, SGK2, SGMS2, SLC12A5, SLC1A6, SLC25A3, SLC66A2, SLC6A17, SLC7A11, SMAD5, SMG5, SMIM10L2A, SMIM10L2B, SNX27, SOCS3, SOCS4, SOS1, SPTLC3, ST3GAL2, STAT3, STAT4, STX1B, STXBP1, SUCLA2, SYNJ1, SYT12, SYT5, TAFAZZIN, TANC2, TBL1XR1, TCP11L1, TEAD1, THAP2, TJP2, TLN2, TMA7, TMEM123, TMEM25, TNFRSF14, TNFRSF1A, TOMM40, TPI1, TRMT112, TRPS1, TRUB2, TSC2, TUT4, TYK2, TYMS, UBXN6, UGT8, UPF1, UQCR11, USP5, UTP18, VGF, VPS16, VPS4A, WAC, WDR37, WWTR1, XPO1, YAP1, YBX3, YWHAB, YWHAZ, ZBED6, ZC3H11A

Column: 41467_2020_17405_MOESM6_ESM.xlsx-KDA_Gene_BN_DE_ordered-Results_of_local_KDA_for_all_AD_traits_gene_DE_lists_in_the_gene_BN_ordered_by_their_information_Z-score_rank
Caption: The GCN was comprised of 24,865 genes and 29 modules (Fig. 1b, Supplementary Data **3**)  Supplementary Data 3
Genes (46): ACBD7, AFF4, ANK2, ARHGEF11, BEGAIN, BRSK1, C1orf122, CARD8, CBX5, CERS6, CGREF1, CHRNB2, CYFIP2, DGKZ, DVL1, EHD3, EPCIP, FOXN3, GATAD2B, GRK2, GSPT1, HEATR5A, HNRNPUL2, HSD11B1L, ICAM5, IQGAP1, ITGB8, KCNF1, KCNN2, KIF1B, MLIP, NAA15, NRN1, PBX1, PI4KA, PIK3CB, PRMT8, PSMC5, REST, RFTN2, SLC1A6, SRGAP3, ST3GAL2, SYT12, VGF, ZBED6

Column: 41467_2020_17405_MOESM6_ESM.xlsx-KDA_Gene_BN_DE_ordered-Unnamed_1
Caption: The GCN was comprised of 24,865 genes and 29 modules (Fig. 1b, Supplementary Data **3**)  Supplementary Data 3
Genes (48): ACBD7, AFF4, ANK2, ARHGEF11, BEGAIN, BRSK1, C1orf122, CARD8, CBX5, CERS6, CGREF1, CHRNB2, CYFIP2, DGKZ, DVL1, EHD3, EPCIP, FOXN3, GATAD2B, GRK2, GSPT1, HEATR5A, HNRNPUL2, HSD11B1L, ICAM5, IQGAP1, ITGB8, KCNF1, KCNN2, KIF1B, MLIP, NAA15, NRN1, PBX1, PI4KA, PIK3CB, PRMT8, PSMC5, REST, RFTN2, SLC1A6, SMIM10L2A, SMIM10L2B, SRGAP3, ST3GAL2, SYT12, VGF, ZBED6

Column: 41467_2020_17405_MOESM6_ESM.xlsx-KDA_Protein_BN_DE_ordered-Results_of_local_KDA_for_all_AD_traits_protein_DE_lists_in_the_protein_BN_ordered_by_their_information_Z-score_rank
Caption: The GCN was comprised of 24,865 genes and 29 modules (Fig. 1b, Supplementary Data **3**)  Supplementary Data 3
Genes (24): ANXA5, ATP6V0A1, CD44, CLTC, DLG4, GFAP, GSN, HK1, HSPB1, MAOB, MSN, NDUFA10, NDUFA9, NDUFS1, NDUFS2, NDUFS8, NDUFV1, PLCD1, PLEC, PRDX1, PSAT1, SYNGAP1, TAGLN3, VGF

Column: 41467_2020_17405_MOESM6_ESM.xlsx-KDA_Multiscale_BN_DE_ordered-Unnamed_1
Caption: The GCN was comprised of 24,865 genes and 29 modules (Fig. 1b, Supplementary Data **3**)  Supplementary Data 3
Genes (58): AFF4, AKT1, ARFRP1, BEGAIN, BRSK1, CBX5, CGREF1, COPG2, CPT1C, CYFIP2, DAZAP1, DVL1, DVL2, EPCIP, FOXN3, FXR1, GATAD2B, GLYCTK, GSPT1, HEATR5A, HNRNPUL2, HSD11B1L, ICA1, IQGAP1, KAT2B, KCNN2, KIF1B, LEMD2, MARF1, MLIP, NAA15, NDRG4, NDUFV1, NRN1, P4HTM, PAK1, PDLIM5, POMGNT2, PRICKLE1, PSMC5, PTGES2, REST, RFTN2, SLC66A2, SMIM10L2A, SMIM10L2B, SOS1, ST3GAL2, TAFAZZIN, TCP11L1, TJP2, TMA7, TRPS1, UBXN6, VGF, VPS4A, XPO1, ZBED6

Column: 41467_2020_17405_MOESM6_ESM.xlsx-Gene_BN_global_KDs-List_of_the_global_KDs_for_the_gene_BN
Caption: The GCN was comprised of 24,865 genes and 29 modules (Fig. 1b, Supplementary Data **3**)  Supplementary Data 3
Genes (375): ACAA2, ACACB, ACADSB, ACBD7, ACSL3, ADAR, ADCY9, ADD3, ADH5, AFF4, AHCTF1, AHNAK, ALDOA, ALOX5, ANK2, AP2A2, AP2B1, AP2M1, APBA2, APBB1, ARF1, ARHGAP35, ARHGAP44, ARHGDIA, ARHGEF1, ARHGEF11, ARHGEF12, ASL, ATCAY, ATF4, ATL3, ATP1A1, ATP1A3, ATP2B2, ATP6V0E2, ATPSCKMT, B4GALNT1, BEGAIN, BEX3, BEX4, BMPR1B, BNIP2, BPTF, BRSK1, CACNB1, CALM2, CAMK2B, CARD8, CBFB, CBX5, CCDC7, CCDC88A, CDK2AP1, CERS2, CES2, CFL2, CGREF1, CHORDC1, CHRNB2, CLSTN1, CLSTN3, CLTC, CMPK1, CMTM4, CNN3, COPG2, CPNE3, CPOX, CREBBP, CRMP1, CSNK1A1, CYBRD1, CYCS, CYFIP2, CYP51A1, DAG1, DCN, DGKE, DGKQ, DGKZ, DNAJA1, DNM1, DOCK2, DOCK3, DVL1, EBNA1BP2, EHD3, EIF1AX, EIF2S1, EIF3E, EIF4A2, EIF4H, EIF5, ENPP2, EP300, EPB41L1, EPCIP, EPM2A, EPS8, ERBB3, ESCO1, FAM131B, FCGR1A, FCGR3A, FGF2, FIBP, FLNA, FMR1, FNDC3A, FOXN3, FOXO1, FXR1, FZR1, GABBR2, GALNT1, GLUD1, GLYCTK, GMPPB, GMPS, GNAQ, GPI, GPR162, GPSM2, GRAMD1B, GRK2, GRM5, GSPT1, GUCY1B1, H6PD, HCK, HEATR5A, HECW1, HIBCH, HNRNPUL2, HSD11B1L, HSDL2, HSPA4, ICAM5, IDH3B, ILRUN, IMPA1, IMPDH1, INPP5D, INPP5E, INPPL1, IQGAP1, IRAK3, ITGB1, ITGB8, JAK3, JMJD7-PLA2G4B, KAT2B, KCNA2, KCNA6, KCNB1, KCNN2, KIF3A, KIF3C, LAMA5, LAMB2, LIMK2, LIMS1, LIX1, LPCAT2, LRP6, LRTM2, LUZP1, MADD, MAGED1, MAP1LC3A, MAP2K4, MAP3K11, MAP3K7, MAPK12, MAPK8IP3, MAPK9, MAPRE3, MARF1, MAT2B, MATK, MAVS, MDH1, MED13, MEF2D, MGAT3, MLIP, MLLT3, MRPS21, MRPS6, MSANTD4, MTMR6, MTMR7, MTR, MYL12A, MYO6, NAPA, NARS1, NBEAL1, NCOR1, NDUFA11, NDUFA13, NDUFA2, NDUFV1, NEDD1, NEMF, NFATC4, NFIA, NME1, NME2, NMNAT2, NMT1, NOXA1, NPNT, NR1D2, NRN1, NUP133, OSMR, OXCT1, P4HTM, PAFAH1B1, PAK1, PAPOLA, PAQR3, PAQR8, PCSK1, PDE1B, PDE1C, PDGFRB, PDHA1, PDHX, PDLIM5, PDS5A, PELI3, PGAM1, PI4KA, PIK3C3, PIK3CA, PIK3CB, PIK3R2, PIN1, PIP4K2A, PIP4K2B, PIP5K1C, PKM, PKN2, PLCB1, PLCB3, PLCD3, PLCE1, PLOD1, PLXNA2, PLXNA4, PLXNB1, PLXNB2, PLXNB3, PMM2, PNMA3, POLG, PPEF1, PPIP5K2, PPP1CB, PPP1CC, PPP2R1A, PPP2R5E, PPP3CB, PPP3R1, PRDX5, PREX1, PRKAA2, PRKACB, PRKAR1B, PRMT8, PSMC5, PTPRN, PTS, PYCR3, RANBP2, RAPGEF3, RARS1, RELA, REST, RFTN2, RGS2, RHOA, RICTOR, RMND5A, RNPS1, ROCK1, RPTOR, RRM1, RUNX1T1, RUSF1, S100B, SCAMP5, SCP2, SEC23A, SENP6, SEPTIN3, SETD3, SEZ6L2, SGK2, SGMS2, SHOC2, SHROOM2, SLC12A5, SLC1A6, SLC25A3, SLC35F5, SLC66A2, SLC6A17, SLC7A11, SMAD4, SMAD5, SMG5, SNX27, SOCS3, SOCS4, SOS1, SOS2, SOWAHB, SPAG16, SPR, SRC, SRGAP3, ST3GAL2, STAT3, STAT4, STX1A, STX1B, STXBP1, SYNJ1, SYT5, TANC2, TBL1XR1, TCP11L1, TEAD1, THAP2, THY1, TJP1, TLN1, TLN2, TLR4, TMEM123, TMEM25, TMEM47, TNFRSF1A, TOP1, TPI1, TRAF3, TRPS1, TSC2, TXN, TYK2, UBE2V1, UGT8, UNC5A, UNC80, UPF1, UQCR11, USP5, VGF, VPS16, VWA8, WAC, WDR37, XPO1, YAP1, YBX3, YJEFN3, YWHAB, YWHAZ, ZBED6, ZC3H11A, ZHX1, ZNF710
